Gene lists read by software from the paper's tables and supplementary files (Rummagene). Names were converted to human gene symbols, whatever the organism studied; row order is not kept.

Genes (22): CASP3, CD44, CLIC1, CYP1A1, CYP1A2, CYP2C9, CYP2E1, CYP3A4, DNASE1L3, GSS, HSPA1A, LMNB1, MAPK1, MAPK3, NAT2, NID1, PARP1, PEPD, SLC22A9, SULT1A1, SULT1E1, SULT2A1
Column: medicines-06-00079.nxml--APAP
Caption: list to continue analysis into the metabolic relationship of APAP and ethanol shown in **Table 1**  Genes involved in APAP, ethanol, or APAP/ethanol metabolismCYP3A4MAPK3CYP1A2SULT2A1CYP2E1CLIC1CYP1A1SULT1E1PARP1SULT1A1CYP2C9CASP3MAPK1

Genes (25): AZU1, BECN1, CASP3, CDH5, CLEC3B, CLIC1, CYP1A1, CYP1A2, CYP2C9, CYP2E1, CYP3A4, DDX10, GLRA2, GNLY, GPSM2, KCNJ6, L1CAM, MAPK1, MAPK3, NRCAM, PARP1, SULT1A1, SULT1E1, SULT2A1, TYRP1
Column: medicines-06-00079.nxml--Ethanol

Genes (13): CASP3, CLIC1, CYP1A1, CYP1A2, CYP2C9, CYP2E1, CYP3A4, MAPK1, MAPK3, PARP1, SULT1A1, SULT1E1, SULT2A1
Column: medicines-06-00079.nxml--APAP_Ethanol

Paper: PMC6789846
